Paper: PMC8333197
Source: Rummagene, which extracts columns of genes from supplementary tables. Genes are given as human symbols even where the study used another organism, and not in the table's order.

Column: main.nxml--Unnamed_3
Caption: 32.1, 32.8, and 31.2 years old for the American, Fijian, and Guatemalan donors, respectively (**Table 1**)  Metadata of the human donors selected for this studyDonorIDG1G2G3G4G5G6G7G8G9G10
Genes (8): ATP5PF, F10, F2, F3, F5, F7, F8, F9

Column: main.nxml--Unnamed_6
Caption: 32.1, 32.8, and 31.2 years old for the American, Fijian, and Guatemalan donors, respectively (**Table 1**)  Metadata of the human donors selected for this studyDonorIDG1G2G3G4G5G6G7G8G9G10
Genes (6): BAG6, C6orf47, CLIC1, GPANK1, MSH5, PRB3

Column: mmc4.xlsx-Cohousing-Unnamed_6
Caption: at the NCBI’s BioProject database (BioProject: PRJNA694000; https://www.ncbi.nlm.nih.gov/bioproject/694000). Relevant metadata can be found in **Table S5**  Table S5. Metadata for all experiments, related to Figures 1, 2, 3, 4, and 5
Genes (7): ATP5PF, BAG6, CLIC1, F2, F3, F9, PRB3
